Source: Rummagene, which extracts columns of genes from supplementary tables. Genes are given as human symbols even where the study used another organism, and not in the table's order.

Genes (39): MCM5, AK2, ATP13A1, PMPCB, INTS1, ITFG1, PABPC4, NEK6, PRR13, PGRMC2, RPL15, PSAP, POGK, TRAPPC9, FAM168B, SGSM2, AMOTL1, DSTN, LAPTM4A, FKBP4, EXT1, PHF13, SLC2A1, RHBDD2, ICMT, TAF9B, SLC30A5, TRIP6, OCIAD1, HEXA, SCP2, MSN, MED1, IDI1, GCHFR, SH2B1, EIF3A, PSMB2, ERH
Column: v1.xml-Table_1-Gene

Paper: PMC6401265
